Paper: PMC11749852
Gene lists read by software from the paper's tables and supplementary files (Rummagene). Names were converted to human gene symbols, whatever the organism studied; row order is not kept.

Column: lnad004_suppl_Supplementary_Materials.pdf-0-GPX1
Genes (14): GPX7 GPX2 CYP4F2 GPX3 CYP2J2 GPX6 GPX8 CYP2E1 CYP4F8 CYP4F3 CYP2U1 GPX5 CYP2C8 CYP2C9
